Source: Rummagene, which extracts columns of genes from supplementary tables. Genes are given as human symbols even where the study used another organism, and not in the table's order.

Genes (5): APC, RNF43, RSPO2, RSPO3, ZNRF3
Column: main.nxml--Gene
Caption: In patients with recurrent epithelial endometrial cancer (EEC), those harboring a Wnt activating mutation (**Table 1**)  Wnt Activating genesCTNNB1 (β-catenin)APCAXIN1/2RNF43ZNRF3RSPO2RSPO3

Paper: PMC9068954
